Paper: PMC12015301
Gene lists read by software from the paper's tables and supplementary files (Rummagene). Names were converted to human gene symbols, whatever the organism studied; row order is not kept.

Column: 43856_2025_856_MOESM2_ESM.pdf-3-Gene
Genes (14): A1BG, ITIH1, HPX, KNG1, AMBP, SERPINC1, APOA2, ALB, CLU, F2, C5, ITIH4, ITIH2, C3

Column: 43856_2025_856_MOESM2_ESM.pdf-4-Gene
Genes (16): TF, CFI, VTN, GC, A1BG, C8A, AZGP1, C1R, CFB, GSN, AHSG, C1S, SERPINF2, PLG, SERPINA3, CFH

Column: 43856_2025_856_MOESM2_ESM.pdf-5-Gene
Genes (19): SHBG, HBB, C9, ORM2, APOB, APOC3, SERPIND1, SERPINA6, SERPING1, HPR, CD5L, A2M, LRG1, JCHAIN, C3, CP, HP, AGT, APOA4

Column: 43856_2025_856_MOESM2_ESM.pdf-6-Genes
Genes (31): F13B, C4A, TTR, FN1, C1S, C1QA, PROS1, F9, LPA, HP, BCHE, ORM1, F10, SERPINA7, FGA, ALB, A2M, AHSG, SERPINF2, C3, RBP4, FGB, SHBG, SERPINC1, SERPINA1, CP, HPX, PLG, APOB, F13A1, C5

Column: 43856_2025_856_MOESM2_ESM.pdf-7-HGNC_symbol
Genes (7): HBA1, SERPINC1, APOC3, ALB, APOA1, TF, APOB

Column: 43856_2025_856_MOESM2_ESM.pdf-9-Gene
Genes (14): LRG1, SHBG, AZGP1, HBB, SERPINF1, GPLD1, CP, TTR, C6, HBA1, FCN3, RBP4, APOD, C9

Column: 43856_2025_856_MOESM2_ESM.pdf-11-Gene
Genes (28): CFD, C4BPB, IGFALS, F10, SERPINA6, TF, SERPINF2, LRG1, C9, PLG, ALB, VTN, A1BG, AHSG, LUM, APOB, SERPINC1, ITIH1, PON1, ITIH3, AMBP, CD5L, APOL1, C4BPA, F2, CLEC3B, C5, GC

Column: 43856_2025_856_MOESM2_ESM.pdf-12-Gene
Genes (40): FGA, C1S, CELSR2, ATRN, C4A, AGT, AZGP1, SERPINA3, APOC3, CLU, PGLYRP2, A1BG, FGB, CFI, APOA4, CFH, HRG, SERPINA7, APOE, TTR, KNG1, APOH, APOA2, CP, HPX, FBLN1, GPLD1, ORM2, F12, FETUB, KLKB1, AFM, FGG, APOD, PROS1, GPX3, C7, A2M, HP, ECM1

Column: 43856_2025_856_MOESM2_ESM.pdf-15-Gene
Genes (19): APOM, ORM1, SHBG, A2M, GC, CFI, C3, SERPINC1, HP, AZGP1, CD5L, AFM, APOA4, SERPIND1, CFB, VTN, APOD, ORM2, CFH

Column: 43856_2025_856_MOESM2_ESM.pdf-16-Gene
Genes (8): SERPINA6, AGT, FETUB, PGLYRP2, SERPINA7, SERPINA1, SERPING1, PZP

Column: 43856_2025_856_MOESM2_ESM.pdf-17-Gene
Genes (13): C1QB, ORM1, C1QC, C1R, CD14, SERPING1, SHBG, SERPINA1, HPR, C6, PZP, SERPIND1, C3

Column: 43856_2025_856_MOESM2_ESM.pdf-18-Gene
Genes (40): C1QB, HPR, KNG1, APOC3, LUM, C9, SERPIND1, IGFALS, SERPINA1, ECM1, APOE, ITIH3, RBP4, APOL1, TF, F12, GPLD1, FETUB, SERPINC1, VTN, HPX, C1QC, ORM1, C8A, PZP, C6, PROS1, PON1, C4BPA, SERPINA7, PLG, SERPING1, ORM2, APOA4, C4BPB, HRG, CD5L, C3, ALB, CLEC3B

Column: 43856_2025_856_MOESM2_ESM.pdf-19-Gene
Genes (6): AGT, SERPINA6, SHBG, CP, SERPINC1, PGLYRP2

Column: 43856_2025_856_MOESM2_ESM.pdf-20-Gene
Genes (31): F12, A1BG, FETUB, CLEC3B, C4BPA, ORM1, C4BPB, ALB, KNG1, SERPINA3, GC, SERPINA7, C8B, CD14, SERPIND1, APOC3, HP, HRG, ECM1, C1QC, C1R, VTN, SERPING1, SERPINA1, ORM2, C6, LUM, PROS1, APOL1, PLG, PZP

Column: 43856_2025_856_MOESM2_ESM.pdf-21-Gene
Genes (18): AMBP, SERPINA6, C4BPA, PLG, AHSG, AGT, PGLYRP2, CP, TF, SERPINC1, SERPINA1, FETUB, SERPINA7, SERPIND1, GC, SHBG, GPLD1, RBP4

Column: 43856_2025_856_MOESM2_ESM.pdf-24-Gene
Genes (48): TF, C4BPA, SERPINA6, APOE, SHBG, HPR, APOA4, APOD, C6, GC, RBP4, PZP, CLEC3B, SERPIND1, ORM1, C1QC, ALB, AGT, CP, GPLD1, C4BPB, C8A, HRG, SERPINC1, ECM1, ITIH3, SERPING1, C1QB, LUM, SERPINA7, SERPINA1, APOL1, PROS1, PGLYRP2, HPX, JCHAIN, ORM2, IGFALS, C3, APOC3, PLG, PON1, KNG1, C9, FETUB, VTN, CD5L, F12

Column: 43856_2025_856_MOESM2_ESM.pdf-25-Gene
Genes (36): APOL1, F12, PLG, SERPIND1, GC, ORM1, C8B, SHBG, SERPINA6, APOC3, CD14, CP, PROS1, A1BG, C1QC, FETUB, ORM2, SERPINA1, CLEC3B, VTN, SERPING1, KNG1, SERPINA7, LUM, SERPINC1, PGLYRP2, HP, C4BPB, HRG, PZP, SERPINA3, ALB, ECM1, C6, C4BPA, AGT

Column: 43856_2025_856_MOESM2_ESM.pdf-27-Gene
Genes (32): APOA4, SERPINA6, CP, SERPINC1, C8B, CLEC3B, HRG, SERPINA3, VTN, KNG1, SERPINA1, C8A, RBP4, HPX, PROS1, LUM, GPLD1, PLG, SERPING1, ORM1, SERPINA7, SERPIND1, C6, C4BPA, C4BPB, FETUB, C9, APOL1, ITIH3, GC, PZP, ORM2

Column: 43856_2025_856_MOESM2_ESM.pdf-28-Gene
Genes (19): SERPIND1, KNG1, SERPING1, HRG, SERPINC1, GPLD1, PLG, SERPINA6, AGT, FETUB, CP, VTN, PGLYRP2, SHBG, ORM1, TF, GC, SERPINA1, SERPINA7

Column: 43856_2025_856_MOESM2_ESM.pdf-29-Gene
Genes (15): LUM, C4BPA, APOA2, C3, PON1, APOL1, KLKB1, C4BPB, A1BG, AHSG, IGFALS, PROS1, RBP4, C6, CLEC3B

Column: 43856_2025_856_MOESM2_ESM.pdf-30-Gene
Genes (13): C4BPA, C4BPB, F2, F10, AFM, A2M, FCN3, F9, LUM, APOM, PROS1, CFD, ITIH4

Column: 43856_2025_856_MOESM4_ESM.xlsx-Supplementary_Data_1-Genes; 43856_2025_856_MOESM5_ESM.xlsx-Supplementary_Data_2-Gene_Name; 43856_2025_856_MOESM8_ESM.xlsx-Supplementary_Data_5-Genes
Genes (112): C8B, HPX, GSN, FN1, FCN3, SERPINC1, IGLL5, C9, HPR, C1QC, SERPIND1, IGLL1, GPX3, ITIH4, APOL1, APOA4, CFB, ITIH2, C4A, F2, C5, A2M, APOE, ORM1, APOD, F13B, C1QA, HBB, SERPINA5, F9, C2, ECM1, CLEC3B, CD5L, FBLN1, C1R, SERPINF2, C1QB, SERPINA4, C8A, C4BPB, CELSR2, SERPINA1, RBP4, APOA2, CLU, SERPINF1, C7, LRG1, FETUB, CFD, GC, SERPINA3, AHSG, ALB, IGFALS, BCHE, SELENOP, F12, SERPINA6, LPA, PROS1, F10, LBP, KLKB1, ITIH3, A1BG, APOM, C8G, PZP, CP, C3, PGLYRP2, CPN1, APOA1, CPN2, AGT, HBA1, SHBG, SERPING1, FGG, LUM, FGA, F13A1, C4BPA, TTR, ORM2, APOC1, TF, APOB, SERPINA7, ATRN, VTN, APOH, HRG, JCHAIN, AMBP, CFI, C6, HP, KNG1, PLG, APOC3, FGB, C1S, GPLD1, CFH, PON1, ITIH1, AFM, AZGP1, CD14

Column: 43856_2025_856_MOESM6_ESM.xlsx-Supplementary_Data_3-Gene
Genes (47): VTN, GC, C3, LUM, CLEC3B, CD5L, ITIH3, RBP4, FETUB, C9, C1QB, SERPING1, SERPIND1, C4BPA, HRG, A1BG, APOA2, PZP, C6, F12, ECM1, TF, ORM1, SERPINA6, APOC3, C4BPB, HP, HPR, SERPINC1, ORM2, SERPINA7, APOL1, SHBG, SERPINA1, ALB, APOA4, AGT, KNG1, PON1, A2M, C8A, PROS1, PGLYRP2, GPLD1, PLG, C1QC, CP

Column: 43856_2025_856_MOESM7_ESM.xlsx-Supplementary_Data_4-gene_symbols
Genes (97): LBP, HRG, SERPINA4, C8G, CLEC3B, F13B, CP, CD14, C6, C1S, C5, AHSG, SELENOP, ECM1, ITIH4, C1QB, SERPINF2, CFB, SERPINA6, C1R, APOA2, F12, APOE, CPN2, GPLD1, RBP4, F13A1, CFH, C2, LPA, FCN3, F2, PON1, FBLN1, AZGP1, VTN, C7, ORM2, SERPINC1, APOA4, SERPINA5, PZP, TF, C3, BCHE, HPX, ITIH1, GPX3, APOC1, CPN1, APOA1, LRG1, SERPINF1, TTR, AFM, F9, SERPIND1, KLKB1, LUM, PLG, APOM, ALB, AGT, HBB, ORM1, APOD, APOB, HP, PROS1, JCHAIN, CFD, GSN, F10, SERPINA3, SERPINA7, C9, SERPINA1, C4BPA, FETUB, PGLYRP2, KNG1, APOC3, C1QA, CD5L, FGA, A1BG, HPR, AMBP, IGLL1, ITIH2, APOH, SHBG, C8A, C1QC, C8B, A2M, CFI

Column: 43856_2025_856_MOESM9_ESM.xlsx-Age-related_proteins-Gene
Genes (64): CFH, F2, CLEC3B, LUM, APOL1, CELSR2, CLU, A2M, AGT, A1BG, ATRN, C4BPA, SERPINA3, HPX, APOD, ORM2, APOA2, C5, CD5L, SERPINF2, APOA4, GPX3, LRG1, ALB, CFD, F10, C4BPB, FBLN1, HRG, ECM1, KNG1, PROS1, C7, TTR, SERPINA6, FGA, SERPINA7, APOB, ITIH1, TF, CP, C9, PLG, FGG, CFI, APOE, ITIH3, FETUB, IGFALS, PON1, HP, AZGP1, KLKB1, AHSG, C4A, SERPINC1, C1S, AMBP, VTN, GPLD1, PGLYRP2, APOC3, AFM, GC

Column: 43856_2025_856_MOESM9_ESM.xlsx-Sex-related_proteins-Gene
Genes (18): TTR, APOA4, GPLD1, A2M, C6, HBA1, APOD, FCN3, RBP4, SHBG, AZGP1, CD5L, HPR, LRG1, SERPINF1, CP, C9, HBB

Column: 43856_2025_856_MOESM9_ESM.xlsx-BMI-related_proteins-Gene
Genes (15): C3, CD5L, GC, A2M, SERPIND1, APOD, AFM, SERPINC1, CFH, HP, VTN, SHBG, AZGP1, APOM, CFB

Column: 43856_2025_856_MOESM9_ESM.xlsx-Sex-hormone_related_proteins-Gene
Genes (43): HRG, C4BPA, C6, HP, PLG, CD5L, SHBG, ITIH3, GC, APOC3, SERPINA1, C8A, A1BG, PROS1, CLEC3B, ORM1, KNG1, C1QC, SERPIND1, SERPINA6, TF, A2M, SERPINC1, SERPING1, SERPINA7, CP, LUM, C9, C1QB, ALB, ECM1, APOL1, ORM2, AGT, PZP, FETUB, VTN, RBP4, APOA2, C3, C4BPB, APOA4, F12
